Gene lists read by software from the paper's tables and supplementary files (Rummagene). Names were converted to human gene symbols, whatever the organism studied; row order is not kept.

Genes (45): SFRP2 TNC VCAN LTBP2 SERPINA3 SERPINH1 GPC6 SERPINA1 COL5A1 PLOD1 SFRP4 PLOD3 AEBP1 FBLN1 COMP S100A1 COL8A1 SPON1 HRG LGALS1 ANXA5 LMAN1 PCOLCE HCFC1 CTSD S100A4 HPX EFEMP2 LGALS3 ANXA7 PLG ANXA6 THBS1 FBLN2 S100A6 AGT F2 S100A11 ANXA1 CTSB COL11A1 MXRA5 CSTB ANXA4 FN1
Column: 41467_2020_20054_MOESM13_ESM.xlsx-Positivly_correlated_with_DS-proteins_postivly_correlated_with_DS
Caption: in human cancer (Fig. 8d, e). The expression of many of these proteins, including S**10**  Supplementary Data 10

Genes (212): ITIH5 BGN CTSA SRPX2 LMAN1 DCN A2M EFEMP1 COL7A1 COL14A1 ECM1 LOXL1 PXDN HCFC1 COL13A1 PF4 F13A1 INSL5 CELA3B SERPINF2 C1QB SMOC2 LAMC1 PZP OGN MFAP2 COL12A1 ADAMTSL1 S100A9 ITIH4 ITLN1 TGM4 ELN HMCN2 TINAGL1 MFAP1 FGG NID1 DPT AGRN TNXB CRELD2 IGFBP7 VTN COL6A5 EFEMP2 MUC2 VWA5A ITIH3 COL3A1 IL18 COL27A1 ANXA2 COL28A1 S100A11 SERPINC1 FBN2 S100A8 PRG2 COL15A1 COL1A1 S100A16 ADAM17 CRLF3 CD109 ANXA3 PRSS2 ANXA1 COLQ SERPINF1 LTBP4 DMBT1 S100A14 PLOD1 FGA FGB HSPG2 COL6A2 SFRP1 ANXA13 FBLN2 PRSS3 S100A6 FBN1 MUC13 ANXA4 CTSC AMBP CTSD VWA1 THBS4 COL10A1 REG3G MMP7 MMP9 CTSL ELANE FAM20B COL4A1 WIF1 SERPINB6 TGM2 MFGE8 LGALS3 MFAP4 CTSZ CTSG LGALS9 INTS14 LAMB1 CELA1 KNG1 ANXA5 COL24A1 VWF SERPINB9 S100A1 CST3 CTSB IL16 ITIH2 PLXNB2 CELA2A PLG LAMA3 MFAP5 LGALS4 COL4A2 SBSPON CTSH COL5A2 LAMB3 S100A10 P4HA1 INTS6L PCOLCE PTN LAMA1 ANXA7 TNC TGFBI LAMA5 SPON1 SEMA4B COL1A2 ANXA6 HRG ANXA11 P3H1 HTRA1 LOXL2 POSTN LGALS1 FN1 SERPIND1 COL18A1 ITIH1 VCAN COL9A3 SPARCL1 FBLN1 SERPINH1 ABI3BP COLEC12 MATN2 TGM3 SERPINB5 NGLY1 ADIPOQ COL6A1 ASPN GPC4 HPX SPOCK2 S100A4 ADAM10 SPARC LAMA4 FBLN5 EMILIN1 PAPLN C1QC S100B LUM COL4A4 SDC4 LRG1 PRELP COL5A1 F2 REG4 GREM1 CTSS SFTPD SERPING1 PLOD3 NID2 S100A13 ANXA8 LAMA2 SERPINA6 ST14 LAMB2 CSTB IL1RN CSPG4 EMILIN2 COL6A3 COL5A3 COL16A1 LTBP1 HAPLN1
Column: 41467_2020_20054_MOESM11_ESM.xlsx-Venn_human_matrisome-Gene
Caption: matrisome and matrisome-associated proteins, 107 of which were previously identified in the normal murine colon2**8**  Supplementary Data 8

Paper: PMC7721883
